Paper: PMC7562818
Source: Rummagene, which extracts columns of genes from supplementary tables. Genes are given as human symbols even where the study used another organism, and not in the table's order.

Column: mmc1.docx-4-CAI
Genes (7): PPP1CB SP1 SP2 SP3 SPINT1 SPINT2 UNK
